Paper: PMC10802603 (part 2 of 2)
Source: Rummagene, which extracts columns of genes from supplementary tables. Genes are given as human symbols even where the study used another organism, and not in the table's order.

Column: media-8.xlsx-Data-Gene
Genes (2237): AARS1, AARS2, AATF, ABCD3, ABCF1, ABCF2, ABLIM1, ABLIM3, ACACA, ACAD10, ACAD9, ACADVL, ACAT1, ACIN1, ACLY, ACO2, ACOT1, ACOT9, ACSF2, ACSL3, ACTA1, ACTB, ACTBL2, ACTC1, ACTL6A, ACTN1, ACTN4, ACTR2, ACTR3, ACTR8, ADAR, ADD1, ADD3, ADNP, ADNP2, ADPRS, ADRM1, AFAP1, AFDN, AFF1, AFF3, AFF4, AFG3L2, AGFG1, AGO2, AGO3, AGPAT5, AHCTF1, AHCYL1, AHDC1, AHNAK, AHNAK2, AIMP1, AIMP2, AK3, AKAP17A, AKAP8, AKAP8L, ALB, ALDH18A1, ALDH1A2, ALDH1B1, ALDH2, ALDH6A1, ALDH9A1, ALG12, ALKBH5, ALYREF, AMOTL1, ANAPC1, ANKRD11, ANKRD12, ANKRD17, ANLN, ANO10, ANXA1, ANXA2, ANXA5, ANXA6, AP1B1, AP1G1, AP1S1, AP2A1, AP2A2, AP2B1, AP2M1, AP2S1, AP3D1, APOB, APOOL, APPL2, AQR, ARCN1, ARF3, ARF4, ARF5, ARF6, ARG1, ARGLU1, ARHGAP11A, ARHGAP21, ARHGAP22, ARHGDIA, ARHGEF2, ARID1A, ARID1B, ARID2, ARID4A, ARID4B, ARID5B, ARL6IP4, ARMCX1, ARMCX2, ARPC1A, ARPC1B, ARPC2, ARPC3, ARPC4, ARPC5, ARPC5L, ASCC3, ASH1L, ASH2L, ASPH, ASXL1, ASXL2, ATAD1, ATAD2, ATAD3A, ATAD3B, ATAD5, ATF2, ATF7IP, ATM, ATN1, ATP13A1, ATP1A1, ATP2A2, ATP2B1, ATP2B4, ATP5F1A, ATP5F1B, ATP5F1C, ATP5F1E, ATP5MF, ATP5MG, ATP5PB, ATP5PO, ATP6V0A1, ATP6V0D1, ATP6V1A, ATP6V1C1, ATP6V1H, ATRX, ATXN1, ATXN1L, ATXN2, ATXN2L, ATXN7, AURKAIP1, AURKB, AXL, AZGP1, BACC1, BAG2, BAG6, BANF1, BAP1, BARD1, BAZ1A, BAZ1B, BAZ2A, BAZ2B, BBX, BCAP31, BCAS2, BCKDK, BCL7C, BCLAF1, BCOR, BCORL1, BEND3, BICRA, BICRAL, BLM, BMP2K, BMS1, BNC2, BOD1L1, BOP1, BPIFA2, BPTF, BRCA1, BRCA2, BRCC3, BRD1, BRD2, BRD4, BRD7, BRD9, BRIP1, BRIX1, BRMS1L, BRPF1, BRWD1, BTAF1, BUB3, BUD13, BUD31, BYSL, C1orf35, C5orf24, CACNA2D1, CALD1, CALM2, CALR, CAMK2D, CAND1, CANX, CAP1, CAPN2, CAPN5, CAPNS1, CAPRIN1, CAPZA1, CAPZA2, CAPZB, CARMIL2, CASP14, CAV1, CAVIN1, CBFB, CBLL1, CBR1, CBX1, CBX2, CBX3, CBX4, CBX5, CBX6, CBX8, CCAR1, CCAR2, CCDC102A, CCDC12, CCDC47, CCDC71, CCDC71L, CCDC86, CCN1, CCNK, CCNT1, CCNT2, CCT2, CCT3, CCT4, CCT5, CCT6A, CCT7, CCT8, CD2BP2, CD44, CDC27, CDC37, CDC40, CDC42EP3, CDC5L, CDC73, CDCA2, CDCA5, CDCA8, CDH2, CDIPT, CDK1, CDK11B, CDK12, CDK13, CDK17, CDK2, CDK4, CDK5, CDK7, CDK9, CDKN1A, CDKN2A, CDKN2AIP, CDSN, CDYL, CEBPB, CEBPZ, CELF1, CEMIP2, CENPB, CENPC, CENPF, CENPT, CENPU, CENPV, CEP152, CEP170, CEP350, CEP55, CEPT1, CERS2, CETN2, CFAP20, CFL1, CFL2, CHAF1A, CHAF1B, CHAMP1, CHCHD3, CHD1, CHD2, CHD3, CHD4, CHD5, CHD6, CHD7, CHD8, CHD9, CHERP, CHLSN, CHMP1A, CHMP1B, CHMP2B, CHMP4A, CHMP4B, CHMP5, CHTF18, CHTOP, CIC, CIZ1, CKAP2, CKAP2L, CKAP4, CLASRP, CLIC1, CLIC4, CLINT1, CLK3, CLPX, CLSPN, CLTC, CMAS, CNN2, CNOT1, CNOT12, CNP, COIL, COL1A1, COL8A1, COPA, COPB1, COPB2, COPG1, COQ8B, CORO1B, CORO1C, CORO2B, CORO7, COXFA4, CPEB4, CPNE1, CPSF1, CPSF2, CPSF3, CPSF4, CPSF6, CPSF7, CRAT, CREB1, CREBBP, CRNKL1, CS, CSE1L, CSN1S1, CSN2, CSN3, CSNK1A1, CSNK1E, CSNK2A1, CSNK2A2, CSPG4, CSTA, CSTF1, CSTF2, CSTF2T, CTBP1, CTBP2, CTNNA1, CTNNA2, CTNNB1, CTNND1, CTR9, CTSA, CTSD, CTTN, CUL4A, CUL4B, CUX1, CWC15, CWC22, CWC25, CWF19L2, CXADR, CXXC1, CXXC5, CYB5R1, CYB5R3, CYBC1, CYC1, CYFIP1, DAB2, DAP3, DARS1, DBN1, DBT, DCAF13, DCAF5, DCD, DCLRE1A, DDB1, DDX1, DDX10, DDX17, DDX18, DDX20, DDX21, DDX23, DDX24, DDX27, DDX31, DDX39A, DDX39B, DDX3X, DDX41, DDX42, DDX46, DDX47, DDX5, DDX50, DDX52, DDX54, DDX56, DDX6, DDX60L, DECR1, DECR2, DEGS1, DEK, DENND2B, DERL1, DERL2, DES, DHCR7, DHX15, DHX16, DHX29, DHX30, DHX33, DHX35, DHX37, DHX38, DHX8, DHX9, DIDO1, DIMT1, DKC1, DLAT, DLG1, DLG5, DLST, DLX1, DMAP1, DMD, DNAJA3, DNAJB6, DNAJC11, DNAJC13, DNMT1, DNTTIP1, DNTTIP2, DOCK7, DOT1L, DPM1, DPYSL2, DPYSL3, DRG1, DSC1, DSG1, DSG2, DSN1, DSP, DST, DTL, DUSP23, DVL3, DYNC1H1, DYNLL1, DYNLL2, DYSF, EARS2, EBNA1BP2, ECE1, ECHS1, ECI1, ECT2, EDC3, EDIL3, EEF1A1, EEF1A2, EEF1D, EEF1G, EEF2, EFHD2, EFNB2, EFTUD2, EGFR, EHD1, EHD2, EHMT1, EHMT2, EIF2A, EIF2AK2, EIF2S1, EIF2S2, EIF2S3, EIF3A, EIF3B, EIF3C, EIF3D, EIF3E, EIF3F, EIF3G, EIF3I, EIF3L, EIF3M, EIF4A1, EIF4A2, EIF4A3, EIF4B, EIF4E2, EIF4G1, EIF4G2, EIF4G3, EIF6, ELAC2, ELAVL1, ELL, ELL2, ELOA, EMC1, EMD, EME1, EMSY, ENO1, EP300, EP400, EPB41, EPB41L2, EPB41L3, EPC1, EPC2, EPHA2, EPN2, EPPK1, EPRS1, EPS15L1, ERBIN, ERCC3, ERCC5, ERCC6, ERLIN1, ERLIN2, ESCO2, ESF1, ESS2, ESYT1, ESYT2, ETFA, ETFB, ETHE1, EXOC4, EXOSC10, EXOSC9, EZR, FABP5, FADS2, FAF2, FAM111A, FAM120A, FAM120C, FAM193A, FAM50A, FARP1, FARSA, FARSB, FASN, FASTKD2, FASTKD4, FAU, FBL, FBLL1, FBN1, FBXL18, FECH, FEN1, FHL2, FHOD1, FIP1L1, FLG2, FLII, FLNA, FLNB, FLNC, FLOT1, FLOT2, FMNL2, FMNL3, FN1, FNBP4, FNDC3B, FOSB, FOSL1, FOSL2, FOXK1, FOXK2, FOXP1, FOXP4, FPGS, FRMD4A, FRMD6, FTH1, FTSJ3, FUBP3, FUS, FXR1, FXR2, FYN, FYTTD1, G3BP1, G3BP2, G6PD, GANAB, GAPDH, GAR1, GART, GATAD2A, GATAD2B, GATB, GCN1, GDI2, GEMIN4, GFAP, GFM1, GFM2, GIGYF2, GJA1, GLB1, GLS, GLUD1, GLYR1, GNA11, GNA12, GNAI1, GNAI2, GNAI3, GNAQ, GNAS, GNB1, GNL2, GNL3, GNL3L, GON4L, GOT2, GPALPP1, GPATCH1, GPATCH4, GPATCH8, GPKOW, GPNMB, GPS2, GPX1, GRSF1, GSDMA, GSE1, GSTK1, GTF2F1, GTF2F2, GTF2H1, GTF2H2, GTF2H3, GTF2H4, GTF2I, GTF3C1, GTF3C2, GTF3C3, GTF3C4, GTF3C5, GTPBP4, GULP1, H1-1, H1-10, H1-2, H1-4, H1-5, H2AC12, H2AC21, H2AC4, H2AZ1, H2BC1, H2BC12, H3C1, H4C1, HACD3, HADHA, HADHB, HBA1, HBB, HCFC1, HCFC2, HDAC1, HDAC2, HDAC3, HDHD5, HDLBP, HEATR1, HELLS, HELZ, HELZ2, HERC5, HEXIM1, HIF1A, HIRA, HIVEP1, HJURP, HLA-A, HLA-B, HLA-C, HMGA1, HMGA2, HMGXB4, HNRNPA0, HNRNPA1, HNRNPA2B1, HNRNPA3, HNRNPAB, HNRNPC, HNRNPD, HNRNPDL, HNRNPF, HNRNPH1, HNRNPH2, HNRNPH3, HNRNPK, HNRNPL, HNRNPM, HNRNPR, HNRNPU, HNRNPUL1, HNRNPUL2, HP1BP3, HRNR, HSD17B10, HSD17B11, HSP90AA1, HSP90AB1, HSP90B1, HSPA1B, HSPA1L, HSPA2, HSPA5, HSPA6, HSPA8, HSPA9, HSPB1, HSPD1, HSPG2, HTATSF1, HUWE1, HYOU1, IARS1, IARS2, ICE1, ICE2, IDH2, IDH3A, IDH3B, IFI16, IGBP1, IGF2BP1, IGF2BP2, IGF2BP3, IGF2R, IK, ILF2, ILF3, ILK, IMMT, INA, INCENP, INF2, ING3, INO80, INO80D, INTS1, INTS12, INTS13, INTS4, INTS5, INTS6, INTS7, INTS8, IPO5, IPO7, IQGAP1, IQGAP2, IQGAP3, IRF9, ISG15, ISG20L2, ISY1, ITGA2, ITGA3, ITGA5, ITGAV, ITGB1, ITGB5, ITPR1, ITPR2, ITPR3, ITPRID2, JADE1, JMJD1C, JUN, JUNB, JUND, JUP, KANK1, KANK2, KANSL1, KANSL3, KARS1, KAT14, KAT5, KAT6B, KAT7, KDELR1, KDELR3, KDM1A, KDM2A, KDM2B, KDM3B, KDM5A, KDM5B, KDM6A, KHDRBS1, KHDRBS3, KHSRP, KIAA1217, KIAA1671, KIDINS220, KIF14, KIF16B, KIF18B, KIF1A, KIF1B, KIF1C, KIF20A, KIF20B, KIF22, KIF23, KIF2A, KIF4A, KIF5B, KIFBP, KIFC1, KIRREL1, KLF10, KMT2A, KMT2B, KMT2C, KMT2D, KMT2E, KMT5A, KNL1, KNOP1, KPNA1, KPNA2, KPNA3, KPNA4, KPNA6, KPNB1, KRT1, KRT10, KRT13, KRT14, KRT15, KRT16, KRT17, KRT18, KRT2, KRT20, KRT28, KRT3, KRT33B, KRT4, KRT5, KRT6A, KRT6B, KRT6C, KRT7, KRT73, KRT75, KRT76, KRT77, KRT78, KRT79, KRT8, KRT80, KRT82, KRT84, KRT86, KRT9, KTN1, L3MBTL2, L3MBTL3, LACRT, LAMTOR1, LAMTOR3, LANCL1, LARP1, LARP1B, LARP4, LARP7, LARS1, LARS2, LAS1L, LASP1, LBR, LCN1, LCOR, LDHA, LEMD2, LEMD3, LENG8, LEO1, LGALS1, LGALS7, LIG1, LIG3, LIMA1, LIMCH1, LIMD1, LIN54, LLPH, LMNA, LMNB1, LMNB2, LMO7, LONP1, LRIF1, LRP1, LRPPRC, LRRFIP1, LRWD1, LSM12, LTF, LUC7L3, LUZP1, LYAR, LYN, LYZ, LZTS2, MACF1, MACO1, MACROD1, MACROH2A1, MACROH2A2, MAD1L1, MAFF, MAFK, MAGED1, MAGOH, MAIP1, MAK16, MAML2, MAP1A, MAP1B, MAP2K3, MAP3K20, MAP4, MAP4K4, MAP7D1, MAP7D3, MARK2, MARK3, MASTL, MATR3, MAVS, MAX, MBD1, MBD2, MBD3, MBOAT7, MBTD1, MCCC1, MCCC2, MCM10, MCM2, MCM3, MCM3AP, MCM4, MCM5, MCM6, MCM7, MCU, MCUB, MDC1, MDH2, MDN1, ME2, MEAK7, MECOM, MECP2, MED1, MED12, MED15, MED17, MED23, MED26, MEN1, MEPCE, MEST, METAP2, MFAP1, MFF, MGA, MICOS13, MICU2, MIDEAS, MINK1, MIPEP, MKI67, MLF2, MLH1, MLLT10, MLPH, MMP14, MNT, MOV10, MPHOSPH10, MPHOSPH8, MPND, MPRIP, MPST, MRE11, MRPL16, MRPL23, MRPL24, MRPL3, MRPL37, MRPL38, MRPL41, MRPS18B, MRPS2, MRPS22, MRPS26, MRPS27, MRPS31, MRPS34, MRPS35, MRPS5, MRPS7, MRPS9, MRTO4, MSANTD4, MSH2, MSH3, MSH6, MSL1, MSMO1, MSN, MT-CO2, MTA1, MTA2, MTA3, MTCH2, MTDH, MTHFD1L, MTIF2, MTPAP, MTREX, MVP, MX2, MXRA8, MYADM, MYBBP1A, MYEF2, MYG1, MYH10, MYH11, MYH14, MYH9, MYL12A, MYL12B, MYL6, MYL6B, MYL9, MYLK, MYO18A, MYO19, MYO1B, MYO1C, MYO1E, MYO5A, MYO6, MYOF, NAA15, NAB1, NAB2, NACC1, NACC2, NARS2, NAT10, NAT14, NAV1, NBN, NCAPG2, NCBP1, NCBP2, NCBP3, NCLN, NCOA2, NCOA5, NCOA6, NCOR1, NCOR2, NDUFA10, NDUFA13, NDUFA2, NDUFA5, NDUFA6, NDUFA9, NDUFS1, NDUFS2, NDUFS3, NDUFS6, NDUFS7, NDUFS8, NDUFV1, NDUFV2, NEK7, NELFE, NES, NEXN, NF2, NFAT5, NFIB, NFIC, NFIL3, NFIX, NFRKB, NFXL1, NGDN, NHP2, NIBAN2, NID2, NIFK, NIPBL, NKAP, NKRF, NKTR, NLE1, NLN, NNT, NOC2L, NOC3L, NOC4L, NOL10, NOL11, NOL6, NOL7, NOL8, NOL9, NOLC1, NOM1, NONO, NOP10, NOP14, NOP16, NOP2, NOP53, NOP56, NOP58, NPAT, NPM1, NPTX1, NR2F1, NR2F2, NR3C1, NSA2, NSD1, NSD2, NSD3, NSF, NSMCE4A, NSRP1, NSUN2, NT5DC2, NT5E, NUCLEOLIN, NUDT21, NUFIP2, NUMA1, NUMB, NUP107, NUP133, NUP153, NUP155, NUP160, NUP188, NUP205, NUP214, NUP37, NUP50, NUP54, NUP62, NUP85, NUP88, NUP93, NUP98, NVL, NXF1, OAT, OBI1, OGDH, OGT, ORC2, ORC3, OSBPL3, OSBPL8, OTUB1, OXA1L, OXCT1, P4HB, PA2G4, PABPC1, PABPC4, PAF1, PAFAH1B1, PAK1IP1, PAK2, PALM2AKAP2, PAPOLG, PARL, PARN, PARP1, PARP12, PAXBP1, PAXIP1, PBRM1, PC, PCBP1, PCBP2, PCCA, PCCB, PCDH7, PCDHGA10, PCDHGA11, PCDHGA7, PCDHGB1, PCDHGB7, PCDHGC3, PCF11, PCID2, PCK2, PCNP, PCNT, PCYT1A, PDAP1, PDCD11, PDCD6IP, PDCD7, PDHA1, PDHB, PDIA3, PDLIM4, PDLIM5, PDLIM7, PDP1, PDPR, PDS5A, PDS5B, PEAK1, PELP1, PES1, PEX11B, PEX14, PFKP, PFN1, PGAM1, PGAM5, PHB1, PHB2, PHC1, PHC2, PHC3, PHF1, PHF10, PHF14, PHF2, PHF20L1, PHF21A, PHF23, PHF3, PHF5A, PHF6, PHF8, PHGDH, PHIP, PHLDB1, PHLDB2, PHRF1, PICALM, PIGR, PIK3C2A, PINX1, PITRM1, PKM, PKP1, PKP2, PKP4, PLCD3, PLEC, PLEKHA5, PLK1, PLOD1, PLRG1, PLS3, PLSCR3, PML, PMPCA, PMPCB, PMS1, PNN, PNO1, PNPLA6, POGZ, POLA1, POLA2, POLD3, POLDIP2, POLDIP3, POLE, POLK, POLR1A, POLR1B, POLR1C, POLR1E, POLR1F, POLR1G, POLR2A, POLR2B, POLR2H, POLR3F, POM121, POM121C, POP1, POP4, POTEE, PPAN, PPFIBP1, PPHLN1, PPIA, PPIB, PPIE, PPIF, PPIG, PPIH, PPIL1, PPIL2, PPIL3, PPIL4, PPL, PPM1G, PPOX, PPP1CA, PPP1CB, PPP1CC, PPP1R10, PPP1R12A, PPP1R18, PPP1R9A, PPP1R9B, PPP2R1A, PPP3CA, PPP3CB, PPP4R3A, PPP4R3B, PPRC1, PRC1, PRDM16, PRDM2, PRDX1, PRDX2, PRDX3, PRDX5, PRKACB, PRKDC, PRKRA, PRMT1, PRMT5, PRORP, PRP4K, PRPF19, PRPF3, PRPF31, PRPF38A, PRPF4, PRPF40A, PRPF6, PRPF8, PRPH, PRR12, PRR4, PRRC2A, PRRC2B, PRRC2C, PRSS1, PRSS23, PRSS3, PSIP1, PSMA5, PSMA6, PSMA7, PSMB1, PSMB4, PSMB6, PSMC1, PSMC2, PSMC3, PSMC4, PSMC5, PSMC6, PSMD1, PSMD11, PSMD12, PSMD13, PSMD2, PSMD3, PSMD4, PSMD6, PSME3, PSME3IP1, PSPC1, PTBP1, PTBP3, PTCD3, PTDSS1, PTPMT1, PTPN1, PTPN14, PTPN23, PTPRK, PUF60, PUM1, PUM3, PURA, PURB, PWP2, PWWP3A, PYCR1, PYCR2, PYGB, QRICH1, QSER1, RAB10, RAB11FIP2, RAB11FIP5, RAB13, RAB14, RAB1A, RAB1B, RAB21, RAB23, RAB29, RAB2A, RAB32, RAB34, RAB35, RAB3B, RAB4B, RAB5B, RAB5C, RAB6A, RAB8A, RABL3, RAC1, RACGAP1, RACK1, RAD18, RAD21, RAD23B, RAD50, RAD52, RAE1, RAI1, RAI14, RALY, RAN, RANBP2, RANGAP1, RAP1B, RAP2B, RAP2C, RARS1, RASAL2, RASSF8, RAVER1, RBBP4, RBBP5, RBBP6, RBBP7, RBBP8, RBFOX2, RBM10, RBM12, RBM12B, RBM14, RBM15, RBM15B, RBM17, RBM19, RBM22, RBM25, RBM26, RBM27, RBM28, RBM34, RBM39, RBM4B, RBM5, RBM6, RBM7, RBMS2, RBMX, RBMX2, RCL1, RCOR1, RCOR3, RDX, RECQL, RECQL5, RER1, REST, REV1, REV3L, REXO1, REXO4, RFC1, RFC2, RFC3, RFC4, RFC5, RFTN1, RFX2, RGPD8, RHEB, RHOA, RHOG, RHOT2, RIF1, RING1, RLF, RMP64, RNF168, RNF169, RNF2, RNF40, RNGTT, RNH1, RNMT, RNPC3, RNPS1, RP9, RPA1, RPF1, RPF2, RPL10, RPL10A, RPL11, RPL12, RPL13, RPL13A, RPL14, RPL15, RPL17, RPL18, RPL18A, RPL19, RPL21, RPL22, RPL23, RPL23A, RPL24, RPL26, RPL26L1, RPL27, RPL27A, RPL28, RPL29, RPL3, RPL30, RPL31, RPL32, RPL34, RPL35, RPL35A, RPL36, RPL36A, RPL36AL, RPL37, RPL38, RPL39, RPL4, RPL5, RPL6, RPL7, RPL7A, RPL7L1, RPL8, RPL9, RPLP0, RPLP2, RPN1, RPN2, RPP30, RPP38, RPRD1B, RPRD2, RPS11, RPS13, RPS14, RPS15A, RPS16, RPS18, RPS2, RPS20, RPS23, RPS24, RPS25, RPS26, RPS27, RPS27A, RPS27L, RPS3, RPS3A, RPS4X, RPS6, RPS6KA4, RPS7, RPS8, RPS9, RPSA, RRAGA, RRAS, RRAS2, RRBP1, RREB1, RRP1, RRP12, RRP15, RRP1B, RRP7A, RRP8, RRP9, RRS1, RSBN1, RSBN1L, RSF1, RSL1D1, RSL24D1, RSRC2, RTCA, RTCB, RTRAF, RUNX1, RUVBL1, RUVBL2, S100A6, S100A8, S100A9, S100PBP, SAFB, SAFB2, SAMD1, SAMHD1, SAMM50, SAP130, SAP18, SARNP, SART1, SART3, SCAF1, SCAF11, SCAF4, SCAF8, SCFD1, SCRIB, SDE2, SDHB, SEC16A, SEC22B, SEC61A1, SEH1L, SEMA7A, SEMG1, SENP1, SENP3, SENP6, SENP7, SEPTIN9, SERBP1, SERPINB12, SERPINB2, SERPINB3, SERPINE1, SERPINH1, SETD1A, SETD1B, SETD2, SETX, SF1, SF3A1, SF3A2, SF3A3, SF3B1, SF3B2, SF3B3, SF3B4, SF3B6, SFPQ, SFSWAP, SFXN1, SFXN3, SGO2, SGPL1, SH3BP4, SHMT2, SHROOM3, SIN3A, SIN3B, SIPA1L1, SIPA1L3, SLAIN2, SLC12A4, SLC16A1, SLC16A3, SLC25A1, SLC25A10, SLC25A11, SLC25A12, SLC25A13, SLC25A15, SLC25A16, SLC25A20, SLC25A22, SLC25A24, SLC25A3, SLC25A32, SLC25A4, SLC25A40, SLC25A5, SLC25A6, SLC2A1, SLC30A1, SLC35B2, SLC37A4, SLC39A14, SLC3A2, SLC4A1AP, SLC4A7, SLF1, SLF2, SLFN5, SLTM, SLU7, SLX4, SMAD3, SMARCA1, SMARCA2, SMARCA4, SMARCA5, SMARCAL1, SMARCB1, SMARCC1, SMARCC2, SMARCD1, SMARCD2, SMARCD3, SMARCE1, SMC1A, SMC2, SMC3, SMC5, SMC6, SMCHD1, SMN1, SMPD4, SMTN, SMU1, SNAP23, SND1, SNIP1, SNRNP200, SNRNP35, SNRNP40, SNRNP48, SNRNP70, SNRPA, SNRPA1, SNRPB, SNRPD1, SNRPD2, SNRPD3, SNRPE, SNRPF, SNTB2, SNU13, SNW1, SOAT1, SON, SORBS2, SP100, SP110, SP140L, SP2, SPATS2L, SPCS3, SPECC1, SPECC1L, SPEN, SPG7, SPTAN1, SPTBN1, SPTBN2, SPTY2D1, SQOR, SQSTM1, SRBD1, SRC, SRCAP, SREK1, SRFBP1, SRP72, SRPK1, SRPK2, SRPRA, SRRM1, SRRM2, SRRT, SRSF10, SRSF11, SRSF2, SRSF3, SRSF4, SRSF6, SRSF7, SSBP1, SSR3, SSRP1, STAG1, STAG2, STAT1, STAT3, STAU1, STAU2, STBD1, STEAP3, STEEP1, STIM1, STIM2, STING1, STOML2, STRBP, STT3A, STT3B, SUCLA2, SUCLG2, SUDS3, SUGP1, SUGP2, SUMO2, SUMO3, SUN1, SUN2, SUPT16H, SUPT20H, SUPT3H, SUPT6H, SURF4, SURF6, SVIL, SYMPK, SYNCRIP, SYNE1, SYNE2, SYNE3, SYNM, SYNPO, SYNRG, SYTL4, TACO1, TADA1, TAF1, TAF12, TAF15, TAF2, TAF3, TAF4, TAF5, TAF5L, TAF6, TAF6L, TAF9, TAF9B, TAGLN, TAGLN2, TANC1, TARDBP, TARS2, TASOR, TASOR2, TBL1X, TBL1XR1, TBL2, TBL3, TCERG1, TCF12, TCF20, TCF7, TCOF1, TCP1, TDRD3, TEAD1, TECR, TENT2, TENT4B, TES, TEX10, TFAP2C, TFIP11, TGFB1I1, TGM2, THBS1, THOC2, THOC5, THOC6, THRAP3, THY1, TIA1, TIAL1, TIMM21, TIMM23, TIMM29, TIMM44, TIMM50, TJP1, TJP2, TLK2, TLN1, TLN2, TM7SF2, TM9SF3, TMEM11, TMEM126A, TMEM165, TMEM33, TMEM43, TMF1, TMLHE, TMOD3, TMPO, TMTC3, TNFRSF1B, TNIK, TNPO1, TNPO2, TNRC18, TNRC6A, TNRC6B, TNS1, TNS3, TOMM22, TOMM40, TOP1, TOP2A, TOP2B, TOP3A, TOP3B, TOR1AIP1, TOR4A, TOX4, TP53BP1, TPM1, TPM2, TPM3, TPM4, TPR, TPX2, TRA2A, TRA2B, TRAIP, TRAM2, TRAP1, TRERF1, TRIM22, TRIM24, TRIM25, TRIM28, TRIM33, TRIOBP, TRIP12, TRIP4, TRMT10C, TRMT6, TRPS1, TRRAP, TSFM, TSLIG3A, TSPO, TSR1, TST, TTC17, TTF1, TUBA1A, TUBA1C, TUBA4A, TUBA8, TUBAL3, TUBB, TUBB2A, TUBB3, TUBB4B, TUBB6, TUBB8, TUFM, TWF1, TWF2, TWNK, U2AF1, U2AF2, U2SURP, UACA, UBA1, UBAC2, UBAP2, UBAP2L, UBL5, UBN1, UBN2, UBR5, UBTF, UCHL1, UFL1, UGCG, UHRF2, UPF1, UQCRC1, UQCRC2, UQCRFS1, URB1, URB2, USP10, USP16, USP34, USP36, USP42, USP5, USP7, UTP14A, UTP18, UTP20, UTP3, UTP4, UTP6, UTRN, VAMP5, VANGL1, VAPA, VARS1, VCL, VCP, VDAC1, VDAC2, VDAC3, VIM, VIRMA, VPS35, VPS72, VRK2, VWA8, WAC, WAPL, WARS1, WBP11, WDHD1, WDR1, WDR12, WDR18, WDR3, WDR33, WDR36, WDR43, WDR46, WDR5, WDR70, WDR74, WDR75, WDR76, WDR77, WDR82, WDR83, WFS1, WIZ, WRNIP1, WWC3, WWTR1, XAB2, XPC, XPO1, XPR1, XRCC1, XRCC5, XRCC6, XRN1, XRN2, YAP1, YARS2, YEATS2, YES1, YJU2B, YLPM1, YTHDC1, YTHDC2, YTHDF1, YTHDF2, YTHDF3, YWHAB, YWHAE, YWHAG, YWHAH, YWHAQ, YWHAZ, YY1, ZBTB1, ZBTB11, ZBTB12, ZBTB20, ZBTB21, ZBTB33, ZBTB38, ZBTB4, ZC3H11A, ZC3H11B, ZC3H13, ZC3H14, ZC3H18, ZC3H3, ZC3H4, ZC3H6, ZC3H7A, ZC3HAV1, ZCCHC17, ZCCHC8, ZDBF2, ZDHHC17, ZDHHC5, ZEB2, ZFC3H1, ZFHX3, ZFHX4, ZFP91, ZFR, ZG16B, ZKSCAN1, ZKSCAN4, ZMAT2, ZMYM2, ZMYM3, ZMYM4, ZMYND11, ZMYND8, ZNF106, ZNF136, ZNF148, ZNF174, ZNF217, ZNF24, ZNF280C, ZNF280D, ZNF281, ZNF292, ZNF317, ZNF318, ZNF326, ZNF362, ZNF384, ZNF462, ZNF512, ZNF512B, ZNF516, ZNF518B, ZNF532, ZNF592, ZNF597, ZNF608, ZNF609, ZNF618, ZNF629, ZNF638, ZNF644, ZNF655, ZNF687, ZNF746, ZNF768, ZNF777, ZNF8, ZNF800, ZNF830, ZNHIT6, ZRANB3, ZSWIM9, ZYX, ZZZ3

Column: media-8.xlsx-BioGRID_PCNA-PCNA
Genes (396): AAR2, ABL1, ACOT1, ACTC1, ADSS2, AICDA, AIRE, AKIRIN2, AKR7A2, ALDOA, ANK3, ANKRD55, ANXA2, APC, APEX1, APEX2, ARHGAP11A, ARHGAP23, ARHGAP31, ARHGAP39, ARHGDIA, ASB8, ATAD5, ATF2, ATM, ATRX, B4GALT7, BABAM1, BAG1, BAZ1B, BIRC3, BLTP3A, BRCA1, BRCA2, BRD4, BRD7, CA2, CALR, CALU, CBX1, CCAR1, CCL2, CCNA2, CCNB1, CCND1, CCND2, CCND3, CCNE1, CCNE2, CCNF, CCNO, CD74, CDC20, CDC25C, CDC27, CDC45, CDC6, CDC73, CDK1, CDK2, CDK4, CDK5, CDK6, CDKN1A, CDKN1C, CDKN2A, CDT1, CHAF1A, CHAF1B, CHEK1, CHFR, CHTF18, CLSPN, CMTM5, CREBBP, CTNNB1, CUL1, CUL2, CUL3, CUL4A, CUL4B, CUL5, CUL7, CYFIP1, CYLD, DCAF8, DCLRE1A, DCTPP1, DDB1, DDB2, DDRGK1, DDX11, DGCR8, DHX15, DHX9, DMAP1, DNMT1, DNTT, DONSON, DSN1, DTL, E2F3, EEA1, EEF1A1, EGFR, EGLN3, ELMO3, ELP3, EMC4, ENO1, EP300, ERCC5, ERCC6, ERCC8, ERRFI1, ESCO2, EWSR1, EXO1, EZH2, FAM13A, FAN1, FANCA, FANCD2, FANCE, FANCL, FANCM, FBH1, FBXO43, FBXO6, FEN1, FGD5, FIBP, FN1, FOXO3, FUS, FZR1, G3BP1, GADD45A, GADD45G, GAPDH, GCK, GNPDA1, GOLGA1, GPI, GRWD1, H2AZ2, H2BC21, H2BC3, H3C1, H3C14, H3C6, H4C1, HDAC1, HDAC5, HDAC6, HECW2, HERC4, HEXA, HEXIM1, HIF1AN, HK1, HLTF, HOOK3, HSCB, HSP90B1, HSPA8, HUS1, HUWE1, IGF1R, ING1, ING2, ITCH, ITFG1, KAT5, KCTD10, KCTD13, KDM5C, KIN, KLF16, KLF8, KMT5A, KRAS, KRT7, L3MBTL1, LAMP2, LDHA, LGALS9, LIG1, LMNA, MAGED1, MAP2K1, MAPK15, MBD1, MCL1, MCM2, MCM4, MCM7, MDH2, MDM2, MGMT, MLH1, MLH3, MME, MRPL4, MRPS25, MSH2, MSH3, MSH6, MTOR, MUTYH, MYBBP1A, MYC, MYCN, MYSM1, NAA40, NACA2, NEDD8, NEK4, NHSL3, NINL, NKX2-1, NMRAL1, NOS1AP, NR2C2, NSD2, NTHL1, NTRK1, NUP35, NUPR1, NUTF2, OBSCN, OBSL1, OTUB1, P4HB, PABPN1, PACSIN3, PARP1, PARP10, PARPBP, PCLAF, PDCD10, PDS5B, PFKM, PGAM1, PGK1, PHB1, PIAS1, PIAS2, PIDD1, PKLR, PLAA, PMS2, POLA1, POLB, POLD1, POLD2, POLD3, POLD4, POLDIP2, POLE, POLH, POLI, POLK, POLL, POLN, POLR2A, POM121C, PPIA, PPIB, PPIE, PPME1, PPP1CC, PRDX3, PRDX6, PRKDC, PRKN, PRMT1, PTEN, PTMA, PUS1, RAD18, RAD21, RAD23A, RAD51, RAD9A, RANBP2, RBBP6, RBBP8, RBM39, RBM7, RECQL4, RECQL5, REV1, RFC1, RFC2, RFC3, RFC4, RFC5, RFWD3, RHOF, RIT1, RMC1, RNASEH2A, RNF20, RNF8, RPA1, RPA2, RPA3, RPS6KB2, RPSA, RUVBL2, RYK, SDE2, SEC22A, SENP8, SETDB1, SETMAR, SGTA, SHPRH, SIVA1, SKI, SLC27A4, SLC30A8, SLX4, SMARCAD1, SNAI1, SNU13, SPAG1, SPG21, SPRTN, SSRP1, STK39, SUMO1, SUZ12, TDG, TFAP4, TGFB1, TIMELESS, TIRAP, TMEM218, TNFAIP1, TNIP2, TOLLIP, TOP1, TOP2A, TP53, TPI1, TRAIP, TRIM25, TRIM26, TRIM28, TRIM31, TRIM37, TXNIP, U2AF2, UBA52, UBC, UBE2A, UBE2B, UBE2D3, UBE2I, UBE2M, UBR5, UFL1, UHRF1, UHRF2, UNC93B1, UNG, USP1, USP10, USP11, USP18, USP2, USP39, USP4, USP5, UTY, VIRMA, WARS1, WDR4, WDR48, WDR76, WRN, WRNIP1, WWOX, WWP2, XPA, XPNPEP1, XRCC1, XRCC5, XRCC6, YAP1, YBX1, ZBTB1, ZBTB38, ZRANB3
